Paper: PMC10291054 (part 1 of 3)
Gene lists read by software from the paper's tables and supplementary files (Rummagene). Names were converted to human gene symbols, whatever the organism studied; row order is not kept.

Column: Table4.XLSX-Taul1-Significantly_changed_metabolic_genes_that_were_found_in_all_six_HB_cell_models
Caption: Click here for additional data file
Genes (488): A4GALT, AADAC, ABCA3, ABCA8, ABCB11, ABCC1, ABCC4, ABHD5, ACAA2, ACADL, ACE2, ACMSD, ACO1, ACO2, ACOT4, ACOX1, ACOX3, ACP5, ACSL1, ACSM1, ACSM2B, ACSM5, ACVR2B, ADH1A, ADH1C, ADH6, ADI1, ADPRH, AKR1B1, AKR1B10, AKR1B15, AKR1C1, AKR1C3, AKR1C4, AKR1C8, AKR1D1, AKR7A3, ALAS1, ALDH18A1, ALDH1A1, ALDH1A2, ALDOB, ALG1L2, ALOX15B, AMFR, AMN, ANGPTL4, ANKRD1, AOX1, APOE, AQP1, AQP3, AQP4, AQP9, ARG1, ARSB, ART4, ASAH2, ASL, ASNS, ASPG, ATP10A, ATP2B1, ATP2B4, ATP6V0B, ATP6V1D, ATP6V1E1, ATP6V1H, ATP8B1, AURKB, B3GNT3, B3GNT5, B4GALNT4, B4GALT1, BAAT, BARD1, BBOX1, BCHE, BDH2, BLK, BMPR1A, BPGM, BUB1, BUB1B, CA12, CA14, CA2, CAMK1, CAMK2B, CBR1, CBR3, CD38, CDA, CDC25A, CDK1, CDK6, CDKL5, CDKN3, CEL, CERS1, CES5A, CHDH, CHST10, CHST14, CHST2, CHST4, CHST7, CIT, CKB, CLCF1, CLTRN, CNDP1, CNDP2, COQ6, COX7A1, CP, CPT1A, CRLS1, CTDSP2, CTSB, CTSE, CTSO, CTSS, CTSV, CTSZ, CYLD, CYP11A1, CYP1A2, CYP1B1, CYP21A2, CYP2A6, CYP2A7, CYP2B6, CYP2C18, CYP2C19, CYP2C8, CYP2C9, CYP2E1, CYP39A1, CYP3A4, CYP3A5, CYP3A7, CYP4A11, CYP4F11, CYP4F22, CYP7B1, CYP8B1, DAGLA, DAO, DAPK2, DAPK3, DCK, DCLK2, DNMT1, DNMT3A, DPEP1, DPYSL3, DUOX2, DUSP1, DUSP10, DUSP23, DUSP5, DUSP7, DUSP9, DUT, DYRK3, EIF4EBP3, ELOVL2, ELOVL3, ENTPD1, EPHB2, EPHB6, ETFA, ETFDH, ETNPPL, EZH2, FABP5, FADS3, FAR1, FBP1, FGFR1, FGFR3, FGFR4, FGGY, FKBP10, FKBP5, FMO3, FMO4, FMO5, FRMPD2, FTH1, G6PD, GALC, GALNT13, GALNT15, GBE1, GCH1, GCNT4, GDA, GFPT2, GGT1, GGTLC1, GLIPR1, GLRX, GLS2, GLUD1, GLUD2, GMPR, GOT1, GPAT4, GPCPD1, GPT, GPX1, GSTA4, GSTA5, GSTP1, GUCY1A1, GUCY1B1, GYS2, H6PD, HAL, HAO2, HERC3, HERC4, HGD, HK2, HMOX2, HPD, HS2ST1, HS6ST1, HS6ST2, HSD11B1, HSD17B14, HSD17B6, HSD3B1, HSD3B7, HSPG2, HTATIP2, HUNK, HYI, ILK, INPP1, INPP5D, IP6K3, IRAK3, ISYNA1, ITPKC, JAK1, JAK2, JMJD7-PLA2G4B, KAT2B, KDR, KMO, KMT2D, KMT5C, KYNU, LCLAT1, LDHD, LIPG, LPIN2, LPL, LRRK2, LYN, MAOA, MAP2K1, MAP2K3, MAP3K12, MAP3K14, MAP3K15, MAPK11, MARCHF2, MARCHF9, MBOAT1, MCCC1, ME3, MERTK, MGAM, MGLL, MGST1, MID1, MLKL, MOGAT2, MPO, MST1R, MTHFD2, MYLIP, MYLK, NAMPT, NAPRT, NAT2, NDUFA13, NEK2, NEU4, NEURL1, NMNAT3, NMT2, NNMT, NSD2, NT5E, NTAN1, NUDT4, NUDT9, OAT, OLAH, OTC, OXCT1, OXCT2, PAICS, PAM, PAPSS1, PAPSS2, PARP12, PARP15, PARP6, PARP9, PBK, PCYT1B, PDE1C, PDE4B, PDE4D, PDE7B, PDK4, PFAS, PFKP, PGAP1, PGM2L1, PHGDH, PIGB, PIGU, PIK3C2G, PIK3R5, PINK1, PKMYT1, PLA2G15, PLA2G4C, PLAAT3, PLCB1, PLCG2, PLCL2, PLIN4, PLK1, PLK2, PLOD2, PMVK, PNP, PNPLA8, POLA1, POLD4, POLE, POLQ, PPM1D, PPM1E, PPP2R2C, PPP2R3B, PPP3CC, PPT2, PRAG1, PRKAA2, PRKAG2, PRKX, PRRT2, PTGR1, PTGS1, PTGS2, PTK7, PTP4A1, PTP4A3, PTPN14, PTPRC, PTPRD, PTPRG, PTPRJ, PTRH1, PXDN, PYCR1, RBP2, RBP4, RCL1, RDH16, RENBP, RET, RHBG, RHCG, RIOK3, RIPK4, RIPOR1, RNF103, RNF125, RNF130, RNF14, RNF144B, RNF180, RPS6KA2, RRM2, SAT1, SBK1, SCARF2, SCD, SDR42E1, SDS, SDSL, SERPINA3, SGMS2, SLC10A1, SLC15A1, SLC15A3, SLC16A2, SLC17A2, SLC18A2, SLC1A5, SLC22A1, SLC22A11, SLC22A9, SLC23A2, SLC25A18, SLC25A20, SLC25A27, SLC25A4, SLC27A2, SLC27A4, SLC27A5, SLC28A1, SLC29A2, SLC29A4, SLC2A3, SLC2A4, SLC2A6, SLC34A3, SLC35C1, SLC3A1, SLC6A11, SLC6A20, SLC6A4, SLC7A10, SLC7A11, SLC8B1, SLCO4A1, SOD2, SPHK1, SRD5A2, ST3GAL1, ST3GAL4, STK33, STS, STUB1, TAT, TDO2, TEK, TGFBR1, TGM2, TICRR, TK2, TM7SF2, TPMT, TRIM5, TRIO, TTN, TXK, TXNRD1, TYMP, UBE2C, UBE2D4, UBE2E2, UBE2QL1, UBE2S, UGP2, UGT1A3, UGT1A4, UGT1A5, UGT1A6, UGT1A7, UGT1A9, UGT2B10, UHRF1, UPB1, UPP1, USP11, USP2, USP38, USP4, USP47, USP9X, VNN1, VNN2, WNK2, WNK4, XDH, ZAP70

Column: Table5.XLSX-Taul1-Gene
Caption: Click here for additional data file
Genes (102): ALDH5A1, AMDHD1, APOC3, ARL6IP1, ATP13A2, AUTS2, B3GALT6, BICRA, BRI3, CARM1, CD4, CD9, CDC42BPG, CDK2, CDK2AP1, CDKN1A, CELSR1, CEP170B, CORIN, CPVL, CSF1, CSRP1, CTXN1, CUBN, DACT2, DDC, DGKQ, E2F1, EGR1, ELN, EPCAM, ERP27, FBRSL1, FBXL14, FBXL6, FGG, FOSB, FOXP4, GIPC2, GPR160, HDAC7, HMGA2, HNMT, HOGA1, IFITM10, IGFBP1, ITIH2, JUND, KAT2A, MAZ, MBNL3, MEX3D, MICALL1, MIGA1, MLLT1, MT1F, MT1G, MT2A, MTTP, NDRG1, NR2F6, NT5DC2, P4HA1, PIDD1, PIK3C2B, PKDCC, PLEKHJ1, PRODH2, PRTG, PSKH1, PTOV1, RAVER1, RBM38, RELL1, RERE, RIBC1, RUSC2, SACK1H, SCAF1, SCRIB, SERPINA6, SERPINC1, SLC16A2, SLC1A2, SLC22A7, SLC6A4, SLC9A1, SULF2, TCF7, TESK1, TNFRSF12A, TPRN, TRIM8, TUBB6, TXNDC5, UBALD2, UBE2C, WNT8A, ZMYND19, ZNF385A, ZNF488, ZNRF1

Column: Table3.XLSX-HB-243-Gene_id
Caption: Click here for additional data file
Genes (1436): A4GALT, AADAC, AAK1, ABCA1, ABCA3, ABCA8, ABCB1, ABCB11, ABCC1, ABCC11, ABCC3, ABCC4, ABCC9, ABCG2, ABCG5, ABCG8, ABHD12, ABHD5, ABO, ACAA2, ACAD10, ACAD11, ACADL, ACADSB, ACAT1, ACE2, ACHE, ACMSD, ACO1, ACO2, ACOT11, ACOT12, ACOT4, ACOX1, ACOX3, ACP3, ACP4, ACP5, ACP6, ACSF2, ACSL1, ACSM1, ACSM2A, ACSM2B, ACSM3, ACSM4, ACSM5, ACSS1, ACSS3, ACVR1B, ACVR2B, ACVRL1, ACY3, ACYP1, ACYP2, ADCY1, ADCY10, ADCY3, ADCY4, ADCY6, ADH1A, ADH1B, ADH1C, ADH6, ADI1, ADPRH, ADSS1, AGL, AGPAT5, AGT, AGXT, AGXT2, AHCY, AK1, AKR1B1, AKR1B10, AKR1B15, AKR1C1, AKR1C2, AKR1C3, AKR1C4, AKR1C8, AKR1D1, AKR7A3, AKT3, ALAS1, ALDH18A1, ALDH1A1, ALDH1A2, ALDH1A3, ALDH1B1, ALDH1L1, ALDH3A1, ALDH3B1, ALDH4A1, ALDH6A1, ALDOB, ALG12, ALG1L2, ALOX12, ALOX12B, ALOX15B, ALPL, AMDHD2, AMFR, AMHR2, AMN, AMT, AMY2B, ANGPTL4, ANKRD1, ANXA3, AOAH, AOC1, AOC2, AOC3, AOX1, APOA1, APOA2, APOB, APOC1, APOE, APRT, AQP1, AQP10, AQP3, AQP4, AQP9, ARG1, ARG2, ARSB, ART4, ASAH2, ASH1L, ASL, ASNS, ASPA, ASPG, ASPH, ATE1, ATP10A, ATP11C, ATP1A2, ATP1A4, ATP1B2, ATP2B1, ATP2B2, ATP2B4, ATP4A, ATP5F1B, ATP5MC2, ATP5ME, ATP5PD, ATP5PO, ATP6V0A2, ATP6V0B, ATP6V0D1, ATP6V0E1, ATP6V1A, ATP6V1D, ATP6V1E1, ATP6V1E2, ATP6V1H, ATP8A1, ATP8B1, ATR, AURKA, AURKB, AURKC, AXL, AZIN2, B3GALT4, B3GAT1, B3GNT2, B3GNT3, B3GNT5, B3GNT7, B3GNT9, B4GALNT1, B4GALNT2, B4GALNT3, B4GALNT4, B4GALT1, B4GALT3, B4GALT6, B4GAT1, BAAT, BARD1, BBOX1, BCAT1, BCHE, BCO1, BDH1, BDH2, BHMT, BHMT2, BLK, BLVRB, BMP2K, BMPR1A, BMPR1B, BMPR2, BPGM, BRAF, BRSK1, BRSK2, BUB1, BUB1B, C1GALT1, CA12, CA13, CA14, CA2, CA4, CA5A, CA5B, CA8, CA9, CAMK1, CAMK1D, CAMK2A, CAMK2B, CBLB, CBR1, CBR3, CCN2, CCNB1IP1, CD36, CD38, CDA, CDC14B, CDC25A, CDC25C, CDC42BPA, CDC42BPG, CDC7, CDK1, CDK10, CDK11A, CDK11B, CDK14, CDK19, CDK20, CDK6, CDK9, CDKL1, CDKL3, CDKL5, CDKN3, CDS1, CEL, CEPT1, CERCAM, CERS1, CERS5, CES1, CES5A, CFTR, CHDH, CHEK1, CHEK2, CHI3L1, CHKB, CHST1, CHST10, CHST11, CHST13, CHST14, CHST2, CHST3, CHST4, CHST7, CHSY1, CHSY3, CILK1, CIT, CKB, CKMT2, CLCF1, CLK2, CLTRN, CMAS, CNDP1, CNDP2, COMT, COMTD1, COPA, COPG2, COQ3, COQ6, COX4I1, COX7A1, CP, CPA2, CPA6, CPS1, CPT1A, CPT1B, CPT2, CREBBP, CRLS1, CSF1R, CSNK1E, CSNK2A1, CTDSP1, CTDSP2, CTDSPL, CTDSPL2, CTSB, CTSC, CTSE, CTSF, CTSL, CTSO, CTSS, CTSV, CTSZ, CUBN, CYB5D1, CYB5R2, CYBRD1, CYLD, CYP11A1, CYP17A1, CYP19A1, CYP1A1, CYP1A2, CYP1B1, CYP21A2, CYP26A1, CYP26B1, CYP2A6, CYP2A7, CYP2B6, CYP2C18, CYP2C19, CYP2C8, CYP2C9, CYP2E1, CYP2J2, CYP2S1, CYP2U1, CYP39A1, CYP3A4, CYP3A43, CYP3A5, CYP3A7, CYP46A1, CYP4A11, CYP4F11, CYP4F22, CYP4V2, CYP4X1, CYP7A1, CYP7B1, CYP8B1, DAD1, DAGLA, DAGLB, DAO, DAPK2, DAPK3, DBH, DCK, DCLK2, DDAH1, DDAH2, DDC, DDO, DDR1, DECR1, DGAT1, DGKA, DGKB, DGKD, DGKH, DHCR7, DHFR, DHRS3, DHRS4, DHRS9, DIO1, DLD, DLST, DNMT1, DNMT3A, DNMT3B, DNMT3L, DOT1L, DPEP1, DPM3, DPYS, DPYSL3, DUOX2, DUSP1, DUSP10, DUSP14, DUSP15, DUSP18, DUSP19, DUSP22, DUSP23, DUSP26, DUSP28, DUSP4, DUSP5, DUSP7, DUSP9, DUT, DYRK3, ECI2, EHMT2, EIF2AK3, EIF4EBP3, ELOVL2, ELOVL3, ELOVL7, ENO1, ENO2, ENPP2, ENPP3, ENPP6, ENTPD1, ENTPD2, ENTPD4, ENTPD5, EP300, EPHA1, EPHA4, EPHB1, EPHB2, EPHB4, EPHB6, EPHX1, EPHX2, ERBB3, ERN1, ETFA, ETFB, ETFDH, ETNK1, ETNPPL, EXTL3, EYA1, EYA4, EZH2, F13B, FAAH2, FABP1, FABP2, FABP3, FABP5, FADS1, FADS2, FADS3, FADS6, FAH, FAR1, FAR2, FAS, FASN, FAXDC2, FBP1, FDFT1, FER, FGA, FGFR1, FGFR2, FGFR3, FGFR4, FGGY, FHL2, FIG4, FKBP10, FKBP14, FKBP3, FKBP5, FKBP7, FLT1, FLT4, FLVCR1, FMO3, FMO4, FMO5, FOSL1, FRMPD2, FTH1, FTL, FUT2, FUT3, FYN, G0S2, G6PD, GAD1, GAL3ST1, GALC, GALE, GALK2, GALM, GALNT10, GALNT13, GALNT15, GALNT4, GALNT5, GALNT6, GALNT7, GAMT, GBA3, GBE1, GCH1, GCLM, GCNT3, GCNT4, GCNT7, GDA, GDPD2, GFPT2, GGPS1, GGT1, GGT5, GGTLC1, GK, GLA, GLB1L, GLDC, GLIPR1, GLRX, GLS2, GLTP, GLUD1, GLUD2, GLUL, GLYCTK, GM2A, GMPPA, GMPPB, GMPR, GMPS, GNMT, GNPNAT1, GOT1, GPAT3, GPAT4, GPCPD1, GPD2, GPHN, GPLD1, GPT, GPT2, GPX1, GPX2, GPX5, GPX7, GPX8, GRHL1, GRK3, GSTA4, GSTA5, GSTM1, GSTM5, GSTO1, GSTO2, GSTP1, GSTZ1, GUCY1A1, GUCY1A2, GUCY1B1, GUCY2C, GYG1, GYS2, H6PD, HACD1, HACE1, HACL1, HAL, HAO1, HAO2, HARS1, HARS2, HAS3, HECW2, HEPH, HERC3, HERC4, HEXA, HEXD, HGD, HIBCH, HK1, HK2, HKDC1, HLTF, HMGCL, HMGCR, HMGCS2, HMOX2, HNMT, HPD, HPGD, HS2ST1, HS3ST4, HS3ST5, HS6ST1, HS6ST2, HSD11B1, HSD11B2, HSD17B1, HSD17B10, HSD17B14, HSD17B6, HSD17B7, HSD3B1, HSD3B7, HSPG2, HTATIP2, HUNK, HYI, IDH1, IDH3A, IDH3G, IDS, IKBKE, ILK, IMPA2, IMPDH1, INPP1, INPP4B, INPP5D, INPP5J, IP6K3, IRAK2, IRAK3, ISYNA1, ITPKA, ITPKB, ITPKC, JAK1, JAK2, JAK3, JMJD7-PLA2G4B, KANSL3, KARS1, KAT2B, KAT5, KCNJ11, KDR, KL, KMO, KMT2A, KMT2B, KMT2D, KMT5A, KMT5C, KYNU, L1CAM, LATS1, LBR, LCAT, LCK, LCLAT1, LCT, LDHA, LDHAL6A, LDHC, LDHD, LIPE, LIPG, LIPT2, LMTK1, LMTK3, LOXL2, LPCAT1, LPIN1, LPIN2, LPL, LRAT, LRP1, LRP2, LRRK1, LRRK2, LRSAM1, LRTOMT, LTC4S, LTK, LYN, MACROD2, MAK, MAN1A1, MAN1C1, MANBA, MAOA, MAP2K1, MAP2K3, MAP2K6, MAP3K1, MAP3K10, MAP3K12, MAP3K14, MAP3K15, MAP3K20, MAP3K21, MAP3K5, MAP3K8, MAPK11, MAPK13, MAPK15, MAPK4, MAPKAPK3, MARCHF1, MARCHF2, MARCHF3, MARCHF5, MARCHF9, MARK4, MASTL, MAT1A, MAT2A, MBOAT1, MCCC1, MDM2, ME1, ME3, MELK, MERTK, MET, MGAM, MGAT2, MGAT4B, MGAT4C, MGLL, MGRN1, MGST1, MGST2, MID1, MIF, MINPP1, MKNK2, MKRN3, MLKL, MLYCD, MMAA, MOCS1, MOCS2, MOGAT1, MOGAT2, MOGAT3, MOXD1, MPO, MRPL58, MST1R, MT-CO1, MT-CO2, MT-CO3, MT-CYB, MT-ND1, MT-ND2, MT-ND3, MT-ND4, MT-ND4L, MT-ND5, MT-ND6, MTHFD1L, MTHFD2, MTMR3, MTMR6, MTMR7, MTR, MUL1, MYCBP2, MYLIP, MYLK, MYLK4, NAA10, NADK, NAGK, NAMPT, NAPRT, NAPSA, NAT2, NCOA2, NCOA6, NCOR2, NDST4, NDUFA13, NDUFA8, NDUFB2, NDUFB3, NDUFB6, NDUFS5, NDUFS7, NDUFV2, NEDD4, NEDD4L, NEK1, NEK11, NEK2, NEK5, NEK7, NEU4, NEURL1, NEURL1B, NIT2, NME2, NME4, NMNAT1, NMNAT3, NMRK1, NMT2, NNMT, NNT, NOL9, NOS2, NOS3, NQO1, NR1D1, NSD2, NT5DC3, NT5E, NTAN1, NTAQ1, NUDT11, NUDT3, NUDT4, NUDT5, NUDT9, OAT, OBSL1, ODC1, OGDH, OLAH, OPLAH, OTC, OXCT1, OXCT2, OXSM, P4HA2, P4HA3, P4HB, PADI2, PAFAH1B3, PAFAH2, PAH, PAICS, PAK3, PAK4, PAK6, PAM, PAN2, PANK1, PANK4, PAPSS1, PAPSS2, PARP12, PARP14, PARP15, PARP6, PARP8, PARP9, PARS2, PASK, PBK, PCCB, PCK1, PCMT1, PCYOX1, PCYT1B, PCYT2, PDE1C, PDE2A, PDE3A, PDE4B, PDE4D, PDE5A, PDE6B, PDE6D, PDE7A, PDE7B, PDE8B, PDE9A, PDF, PDGFRA, PDGFRB, PDHA1, PDIA4, PDIA6, PDK1, PDK3, PDK4, PDP1, PDPR, PDXP, PECR, PEPD, PFAS, PFKFB1, PFKFB3, PFKFB4, PFKM, PFKP, PGAP1, PGK1, PGLYRP2, PGM2, PGM2L1, PHEX, PHGDH, PHKG1, PHPT1, PI4K2A, PIGB, PIGC, PIGM, PIGS, PIGU, PIGZ, PIK3C2A, PIK3C2B, PIK3C2G, PIK3CD, PIK3R5, PIKFYVE, PINK1, PIP5K1A, PIP5K1B, PIP5KL1, PIPOX, PJA1, PKLR, PKMYT1, PLA2G15, PLA2G1B, PLA2G2A, PLA2G2E, PLA2G3, PLA2G4C, PLA2G4E, PLA2G4F, PLA2G6, PLA2G7, PLAAT3, PLCB1, PLCD3, PLCD4, PLCE1, PLCG1, PLCG2, PLCL2, PLCXD2, PLD1, PLD2, PLG, PLIN1, PLIN2, PLIN3, PLIN4, PLK1, PLK2, PLK3, PLK4, PLOD2, PLPP1, PLPP2, PLPP5, PLPP7, PLPPR2, PLTP, PLXNB3, PMM2, PMVK, PNCK, PNLIPRP2, PNP, PNPLA3, PNPLA6, PNPLA7, PNPLA8, PNPO, POLA1, POLD1, POLD3, POLD4, POLE, POLE2, POLE4, POLG, POLH, POLK, POLN, POLQ, POLR1E, POLR1H, POLR3GL, PPA1, PPAT, PPIB, PPIC, PPID, PPIF, PPIL2, PPM1D, PPM1E, PPP1CB, PPP1R1A, PPP1R1B, PPP1R2, PPP1R3B, PPP1R3C, PPP2CB, PPP2R1B, PPP2R2B, PPP2R2C, PPP2R3B, PPP3CC, PPP3R1, PPT2, PRAG1, PRDX1, PRKAA2, PRKAB2, PRKAG2, PRKAR1B, PRKCH, PRKCQ, PRKCSH, PRKDC, PRKG2, PRKX, PRODH, PRPS2, PRRT2, PSAT1, PSPH, PTGR1, PTGS1, PTGS2, PTK2, PTK6, PTK7, PTP4A1, PTP4A3, PTPN14, PTPN18, PTPN3, PTPRA, PTPRB, PTPRC, PTPRD, PTPRE, PTPRG, PTPRH, PTPRJ, PTPRO, PTPRU, PTPRZ1, PTRH1, PTS, PXDN, PXYLP1, PYCR1, PYCR2, PYGM, QPCT, RAG1, RARS1, RBKS, RBP1, RBP2, RBP4, RCL1, RDH13, RDH14, RDH16, REG3A, RENBP, RET, RFC5, RFWD3, RGL1, RHBG, RHCG, RIOK3, RIPK3, RIPK4, RIPOR1, RNF103, RNF125, RNF126, RNF130, RNF14, RNF144A, RNF144B, RNF152, RNF180, RNF185, RNF2, RNF217, RNF31, RNF40, RNF5, ROR1, ROR2, RORA, ROS1, RPE, RPS6KA1, RPS6KA2, RPS6KA3, RPS6KA6, RRM2, RRM2B, SAP130, SARDH, SAT1, SBK1, SCARB1, SCARF2, SCD, SCP2, SDC1, SDHB, SDR42E1, SDS, SDSL, SEPHS2, SERPINA1, SERPINA3, SETD1A, SETD1B, SETD5, SETD7, SETDB1, SGK1, SGK2, SGMS1, SGMS2, SGPP1, SGPP2, SH3RF2, SH3RF3, SHMT1, SIAH2, SIRT1, SIRT5, SIRT6, SLC10A1, SLC12A1, SLC12A5, SLC13A2, SLC13A3, SLC13A5, SLC15A1, SLC15A3, SLC16A10, SLC16A2, SLC16A7, SLC17A2, SLC17A3, SLC17A4, SLC17A5, SLC17A7, SLC18A2, SLC19A1, SLC1A1, SLC1A2, SLC1A3, SLC1A4, SLC1A5, SLC20A1, SLC22A1, SLC22A11, SLC22A5, SLC22A7, SLC22A9, SLC23A1, SLC23A2, SLC25A12, SLC25A13, SLC25A14, SLC25A15, SLC25A16, SLC25A17, SLC25A18, SLC25A19, SLC25A20, SLC25A22, SLC25A27, SLC25A29, SLC25A37, SLC25A4, SLC25A6, SLC26A1, SLC26A11, SLC26A2, SLC26A3, SLC26A6, SLC26A9, SLC27A2, SLC27A3, SLC27A4, SLC27A5, SLC28A1, SLC28A2, SLC28A3, SLC29A2, SLC29A4, SLC2A10, SLC2A12, SLC2A14, SLC2A2, SLC2A3, SLC2A4, SLC2A6, SLC2A9, SLC34A2, SLC34A3, SLC35C1, SLC35D2, SLC36A4, SLC38A1, SLC38A2, SLC38A3, SLC38A5, SLC3A1, SLC3A2, SLC41A2, SLC43A1, SLC43A2, SLC47A2, SLC4A2, SLC4A3, SLC4A4, SLC4A5, SLC4A8, SLC5A11, SLC5A2, SLC5A6, SLC5A9, SLC6A11, SLC6A12, SLC6A13, SLC6A19, SLC6A20, SLC6A4, SLC6A6, SLC6A7, SLC6A8, SLC6A9, SLC7A1, SLC7A10, SLC7A11, SLC7A2, SLC7A5, SLC7A6, SLC8B1, SLC9A2, SLC9A3, SLCO1A2, SLCO1B1, SLCO1B3, SLCO2A1, SLCO2B1, SLCO3A1, SLCO4A1, SMARCD3, SMPD1, SMPD3, SMURF1, SMYD3, SOAT1, SOAT2, SOD1, SOD2, SPHK1, SPHK2, SPR, SPTLC3, SQLE, SRC, SRD5A2, SREBF1, SSU72, ST3GAL1, ST3GAL4, ST3GAL5, ST3GAL6, ST6GALNAC2, ST6GALNAC3, ST6GALNAC4, ST8SIA5, STAMBPL1, STK10, STK17A, STK17B, STK31, STK32A, STK32C, STK33, STK35, STK38, STK38L, STK39, STRA6, STS, STUB1, SUCLG1, SULT1A2, SULT1B1, SULT1C2, SULT1E1, SUOX, SUV39H1, SYK, SYNJ2, TAF1, TALDO1, TAT, TBCB, TBK1, TBXAS1, TDO2, TEC, TECR, TEK, TFRC, TGFBR1, TGM2, TGM3, TICRR, TIE1, TIPARP, TK1, TK2, TKFC, TM7SF2, TMEM91, TNIK, TNKS, TNS2, TPK1, TPMT, TPST1, TPST2, TRDMT1, TRHDE, TRIM33, TRIM5, TRIO, TRPM6, TSSK4, TTC3, TTK, TTN, TUT4, TXK, TXNRD1, TYMP, TYRO3, UAP1L1, UBA1, UBE2A, UBE2C, UBE2D4, UBE2E1, UBE2E2, UBE2H, UBE2J2, UBE2Q1, UBE2QL1, UBE2R2, UBE2S, UBE2T, UBR1, UCKL1, UCP2, UGCG, UGP2, UGT1A1, UGT1A3, UGT1A4, UGT1A5, UGT1A6, UGT1A7, UGT1A9, UGT2B10, UGT2B11, UGT2B15, UGT2B17, UGT2B4, UGT3A1, UGT3A2, UGT8, UHRF1, ULK1, ULK4, UPB1, UPP1, UPP2, UPRT, UQCRQ, UROC1, USP1, USP10, USP11, USP13, USP15, USP16, USP2, USP21, USP35, USP37, USP38, USP4, USP40, USP43, USP47, USP6, USP9X, USP9Y, VARS2, VNN1, VNN2, VRK1, VRK2, VRK3, WEE1, WHR1, WNK2, WNK3, WNK4, WWP1, XDH, XPO7, XYLT1, ZAP70, ZNRF1, ZNRF2

Column: Table3.XLSX-HB-279-Gene_id
Caption: Click here for additional data file
Genes (1376): A4GALT, AADAC, AAK1, AANAT, AASS, ABCA3, ABCA8, ABCB1, ABCB11, ABCC1, ABCC11, ABCC4, ABCC9, ABCG2, ABHD5, ABHD6, ACAA1, ACAA2, ACACB, ACAD10, ACAD11, ACAD9, ACADL, ACADS, ACAT1, ACAT2, ACE, ACE2, ACLY, ACMSD, ACO1, ACO2, ACOT1, ACOT12, ACOT2, ACOT4, ACOT6, ACOT8, ACOX1, ACOX2, ACOX3, ACP2, ACP4, ACP5, ACP6, ACSL1, ACSL4, ACSM1, ACSM2A, ACSM2B, ACSM5, ACSS1, ACSS2, ACSS3, ACVR1C, ACVR2B, ACVRL1, ACY1, ADCY10, ADCY4, ADCY5, ADH1A, ADH1C, ADH4, ADH6, ADHFE1, ADI1, ADPRH, ADSS1, AGK, AGL, AGPAT4, AGPAT5, AGT, AGXT, AGXT2, AK3, AKR1B1, AKR1B10, AKR1B15, AKR1C1, AKR1C3, AKR1C4, AKR1C8, AKR1D1, AKR7A3, ALAD, ALAS1, ALDH18A1, ALDH1A1, ALDH1A2, ALDH1A3, ALDH1B1, ALDH1L1, ALDH3A1, ALDH3B1, ALDH9A1, ALDOB, ALDOC, ALG12, ALG14, ALG1L2, ALG6, ALOX12, ALOX15B, ALPI, ALPL, AMACR, AMDHD1, AMDHD2, AMFR, AMN, AMPD3, AMY2B, ANGPTL4, ANKRD1, AOAH, AOX1, APOA2, APOA5, APOC3, APOE, AQP1, AQP3, AQP4, AQP7, AQP9, ARG1, ARG2, ARSA, ARSB, ART3, ART4, ASAH1, ASAH2, ASH1L, ASL, ASNS, ASPA, ASPG, ASRGL1, ASS1, ATP10A, ATP11A, ATP1A2, ATP1B1, ATP1B2, ATP1B3, ATP2B1, ATP2B2, ATP2B4, ATP5F1A, ATP5F1B, ATP5F1E, ATP5MC2, ATP5ME, ATP5PD, ATP5PO, ATP6V0B, ATP6V0D1, ATP6V1B1, ATP6V1B2, ATP6V1D, ATP6V1E1, ATP6V1F, ATP6V1H, ATP8A1, ATP8B1, ATP8B2, AURKB, AXL, B3GALT1, B3GALT4, B3GALT6, B3GAT1, B3GAT2, B3GNT3, B3GNT5, B4GALNT3, B4GALNT4, B4GALT1, B4GAT1, BAAT, BARD1, BBOX1, BCAT1, BCAT2, BCHE, BCO1, BDH2, BHMT, BLK, BLVRA, BLVRB, BMP1, BMP2K, BMPR1A, BMPR1B, BMX, BPGM, BPNT1, BRAF, BRSK1, BSCL2, BTD, BUB1, BUB1B, C1GALT1, CA12, CA13, CA14, CA2, CA3, CA5A, CA5B, CA8, CA9, CAD, CALM1, CAMK1, CAMK2B, CARM1, CAT, CBL, CBLC, CBLL1, CBR1, CBR3, CBR4, CBS, CCN2, CD36, CD38, CDA, CDC14A, CDC14B, CDC25A, CDC25B, CDC42BPG, CDIPT, CDK1, CDK18, CDK19, CDK6, CDKL5, CDKN3, CEL, CERS1, CERS2, CES1, CES2, CES3, CES5A, CHDH, CHEK2, CHKB, CHST1, CHST10, CHST11, CHST13, CHST14, CHST2, CHST3, CHST4, CHST7, CHSY1, CHSY3, CILK1, CIT, CKB, CKMT1B, CKMT2, CLCF1, CLK2, CLTRN, CLYBL, CMAS, CMPK2, CNDP1, CNDP2, COLGALT2, COMTD1, COPG2, COQ3, COQ5, COQ6, COX4I1, COX6B1, COX7A1, COX7A2, COX7C, CP, CPA2, CPS1, CPT1A, CPT1B, CPT2, CREBBP, CRLS1, CS, CSGALNACT1, CSNK1E, CTDSP2, CTSA, CTSB, CTSC, CTSE, CTSF, CTSH, CTSL, CTSO, CTSS, CTSV, CTSZ, CYB5D1, CYB5R1, CYB5R2, CYBRD1, CYLD, CYP11A1, CYP17A1, CYP19A1, CYP1A1, CYP1A2, CYP1B1, CYP21A2, CYP26A1, CYP27A1, CYP27B1, CYP2A6, CYP2A7, CYP2B6, CYP2C18, CYP2C19, CYP2C8, CYP2C9, CYP2D6, CYP2E1, CYP2J2, CYP2S1, CYP2U1, CYP39A1, CYP3A4, CYP3A5, CYP3A7, CYP4A11, CYP4F11, CYP4F12, CYP4F2, CYP4F22, CYP4F3, CYP4V2, CYP4X1, CYP7A1, CYP7B1, CYP8B1, DAGLA, DAGLB, DAO, DAPK2, DAPK3, DBH, DBI, DCK, DCLK2, DCT, DDO, DDR2, DECR1, DERA, DGAT2, DGKA, DGKB, DGKE, DGKG, DHCR24, DHFR, DHRS2, DHRS3, DHRS4, DHRS9, DLST, DMAC2L, DMPK, DNMT1, DNMT3A, DNMT3L, DOT1L, DPEP1, DPH5, DPYSL2, DPYSL3, DSTYK, DUOX1, DUOX2, DUSP1, DUSP10, DUSP15, DUSP18, DUSP19, DUSP23, DUSP26, DUSP28, DUSP4, DUSP5, DUSP7, DUSP9, DUT, DYRK2, DYRK3, EBP, ECHDC2, ECHS1, ECI2, EGFR, EHHADH, EIF2AK3, EIF4EBP3, ELOVL2, ELOVL3, ELOVL4, ENO1, ENO2, ENO3, ENPP1, ENPP2, ENPP6, ENPP7, ENTPD1, ENTPD2, EP300, EPHA1, EPHA10, EPHA4, EPHB1, EPHB2, EPHB3, EPHB6, ETFA, ETFB, ETFDH, ETNK1, ETNPPL, EXTL1, EYA4, EZH2, F2, FAAH2, FABP2, FABP3, FABP5, FADS3, FADS6, FAH, FAR1, FAR2, FAS, FAXDC2, FBP1, FDFT1, FDPS, FES, FGA, FGFR1, FGFR2, FGFR3, FGFR4, FGGY, FH, FHIT, FHL2, FIG4, FKBP10, FKBP11, FKBP1B, FKBP2, FKBP5, FKBP7, FLT1, FLT4, FMO1, FMO3, FMO4, FMO5, FN3K, FN3KRP, FPGS, FRK, FRMPD2, FTCD, FTH1, FTL, FUT1, FUT2, FUT6, G6PD, GAD1, GAL3ST2, GALC, GALK2, GALNT10, GALNT12, GALNT13, GALNT15, GALNT2, GALNT3, GALNT4, GALNT5, GALNT7, GALT, GANC, GAPDH, GBA1, GBA3, GBE1, GC, GCAT, GCH1, GCNT1, GCNT4, GDA, GFPT2, GGH, GGT1, GGT5, GGTLC1, GLB1L, GLIPR1, GLO1, GLRX, GLS, GLS2, GLUD1, GLUD2, GLUL, GLYAT, GM2A, GMPPA, GMPPB, GMPR, GMPS, GNMT, GNPNAT1, GNS, GOT1, GPAM, GPAT3, GPAT4, GPCPD1, GPD1, GPLD1, GPT, GPX1, GPX2, GPX5, GRHL1, GRK3, GSS, GSTA1, GSTA2, GSTA4, GSTA5, GSTK1, GSTM1, GSTM5, GSTO1, GSTO2, GSTP1, GSTZ1, GUCY1A1, GUCY1A2, GUCY1B1, GUCY2C, GUCY2D, GUK1, GYG2, GYS2, H6PD, HACD1, HACL1, HADH, HADHA, HADHB, HAGHL, HAL, HAO1, HAO2, HARS2, HAS2, HECTD2, HECTD3, HECW1, HECW2, HELZ2, HEPH, HERC3, HERC4, HEXA, HEXD, HGD, HIBADH, HIBCH, HIGD2A, HK1, HK2, HMGCL, HMGCS1, HMGCS2, HMOX2, HNMT, HPD, HPGD, HS2ST1, HS6ST1, HS6ST2, HSD11B1, HSD11B2, HSD17B1, HSD17B10, HSD17B14, HSD17B2, HSD17B6, HSD3B1, HSD3B7, HSPG2, HTATIP2, HUNK, HYI, HYKK, IDI1, IGF1R, IKBKE, ILK, IMPDH1, INMT, INPP1, INPP5D, INPP5J, IP6K3, IRAK3, ISYNA1, ITPA, ITPKB, ITPKC, JAK1, JAK2, JMJD7-PLA2G4B, KANSL3, KAT2A, KAT2B, KAT5, KDR, KIT, KL, KMO, KMT2A, KMT2B, KMT2C, KMT2D, KMT5A, KMT5C, KYAT1, KYNU, L1CAM, LAP3, LBR, LCK, LCLAT1, LDHA, LDHAL6A, LDHB, LDHD, LHPP, LIMK1, LIPA, LIPE, LIPG, LMTK1, LOX, LOXL2, LPCAT1, LPCAT2, LPCAT3, LPIN1, LPIN2, LPL, LRAT, LRP2, LRRK2, LRTOMT, LSS, LYN, MACROD2, MAK, MAN1A1, MAN1C1, MAOA, MAP2K1, MAP2K3, MAP2K6, MAP3K1, MAP3K12, MAP3K14, MAP3K15, MAP3K5, MAPK11, MAPK12, MAPK13, MAPK4, MAPKAPK2, MARCHF1, MARCHF2, MARCHF9, MARK4, MAST4, MBOAT1, MBOAT2, MCCC1, MDH1, MDM2, ME1, ME3, MERTK, MGAM, MGAT2, MGAT3, MGAT4C, MGAT5, MGLL, MGMT, MGST1, MGST3, MIB2, MID1, MIF, MINPP1, MIOX, MKRN3, MLKL, MLYCD, MMAA, MOCS1, MOCS2, MOGAT1, MOGAT2, MOGAT3, MOXD1, MPC2, MPO, MSMO1, MSRA, MST1R, MT-CO1, MT-ND3, MT-ND5, MT-ND6, MTHFD1, MTHFD1L, MTHFD2, MTHFS, MTMR3, MTMR7, MVD, MVK, MYBBP1A, MYCBP2, MYLIP, MYLK, MYLK3, MYLK4, NAGK, NAGS, NAMPT, NAPRT, NAT1, NAT2, NCOA6, NCOR2, NDST2, NDST4, NDUFA1, NDUFA13, NDUFA7, NDUFA9, NDUFB2, NDUFS2, NDUFS7, NDUFV2, NEDD4L, NEK1, NEK11, NEK2, NEU4, NEURL1, NEURL1B, NIT2, NME4, NMNAT1, NMNAT3, NMRK1, NMT2, NNMT, NNT, NOS2, NPC1L1, NPR1, NPR2, NQO1, NQO2, NRF1, NSD2, NSDHL, NSF, NT5C, NT5DC3, NT5E, NTAN1, NUDT11, NUDT3, NUDT4, NUDT9, OAT, OLAH, OPLAH, OTC, OXCT1, OXCT2, OXSM, OXSR1, P4HA2, P4HA3, P4HB, PAH, PAICS, PAK3, PAK4, PAM, PAN2, PAOX, PAPSS1, PAPSS2, PARP1, PARP10, PARP12, PARP14, PARP15, PARP2, PARP3, PARP4, PARP6, PARP8, PARP9, PBK, PC, PCBD1, PCCB, PCK1, PCMT1, PCYOX1, PCYT1B, PDE1C, PDE2A, PDE3A, PDE4A, PDE4B, PDE4D, PDE5A, PDE6B, PDE7B, PDE8B, PDE9A, PDF, PDGFRA, PDGFRB, PDHA1, PDHB, PDHX, PDIA4, PDIA5, PDIA6, PDK1, PDK2, PDK4, PDP1, PDXP, PEPD, PFAS, PFKFB1, PFKFB2, PFKM, PFKP, PGAP1, PGK1, PGLYRP2, PGM2, PGM2L1, PGM3, PHEX, PHGDH, PHLPP1, PHYKPL, PIGB, PIGF, PIGL, PIGM, PIGU, PIK3C2A, PIK3C2B, PIK3C2G, PIK3CB, PIK3CD, PIK3R3, PIK3R5, PIKFYVE, PINK1, PIP4K2A, PIPOX, PKLR, PKMYT1, PLA2G15, PLA2G1B, PLA2G2A, PLA2G4B, PLA2G4C, PLA2G4E, PLA2G6, PLA2G7, PLAAT3, PLB1, PLCB1, PLCD3, PLCD4, PLCE1, PLCG1, PLCG2, PLCH1, PLCH2, PLCL1, PLCL2, PLD6, PLIN3, PLIN4, PLK1, PLK2, PLOD2, PLOD3, PLPP1, PLPPR3, PMM2, PMVK, PNCK, PNKP, PNP, PNPLA3, PNPLA8, POFUT3, POLA1, POLD4, POLE, POLH, POLN, POLQ, POLR1E, POLR2C, POLR2I, POLR3B, POLR3G, POLR3GL, PPA1, PPAT, PPIB, PPIG, PPIL4, PPIL6, PPM1D, PPM1E, PPM1K, PPP1CB, PPP1R1A, PPP1R3C, PPP2CB, PPP2R2B, PPP2R2C, PPP2R3A, PPP2R3B, PPP3CC, PPP3R1, PPT2, PRAG1, PRDX1, PRDX3, PRKAA2, PRKAB2, PRKAG2, PRKAR1B, PRKCH, PRKCQ, PRKD1, PRKDC, PRKG2, PRKN, PRKX, PRODH, PRPS2, PRRT2, PSPH, PTGES, PTGIS, PTGR1, PTGS1, PTGS2, PTK2B, PTK6, PTK7, PTP4A1, PTP4A3, PTPN13, PTPN14, PTPRB, PTPRC, PTPRD, PTPRE, PTPRG, PTPRJ, PTPRS, PTRH1, PTS, PXDN, PYCR1, PYGB, PYGL, PYGM, QPCT, QPRT, QTRT2, RAG1, RARS1, RBBP6, RBKS, RBP2, RBP4, RCHY1, RCL1, RDH12, RDH14, RDH16, RDH5, REG3A, RENBP, RET, RHBG, RHCG, RIOK3, RIPK3, RIPK4, RIPOR1, RNF103, RNF115, RNF125, RNF130, RNF14, RNF144A, RNF144B, RNF152, RNF180, RNF216, RNF40, RNF5, ROCK2, ROR1, ROR2, RORA, RPS6KA2, RPS6KA5, RPS6KC1, RRM2, RRM2B, RTCA, RWDD2A, SAP130, SARDH, SARS2, SAT1, SBK1, SCARF2, SCD, SCD5, SCLY, SCP2, SDC1, SDHA, SDR42E1, SDS, SDSL, SEC11A, SELENOI, SEPHS2, SERPINA3, SETD1A, SETD1B, SETD5, SETDB1, SFXN3, SGK1, SGK2, SGK3, SGMS1, SGMS2, SGPP2, SHMT1, SIAH2, SLC10A1, SLC11A1, SLC12A1, SLC12A2, SLC13A4, SLC13A5, SLC15A1, SLC15A3, SLC16A2, SLC16A3, SLC16A7, SLC16A8, SLC17A2, SLC18A2, SLC19A1, SLC19A2, SLC19A3, SLC1A1, SLC1A2, SLC1A4, SLC1A5, SLC20A1, SLC22A1, SLC22A11, SLC22A9, SLC23A1, SLC23A2, SLC24A3, SLC25A1, SLC25A10, SLC25A12, SLC25A13, SLC25A15, SLC25A18, SLC25A19, SLC25A20, SLC25A21, SLC25A22, SLC25A27, SLC25A3, SLC25A4, SLC25A5, SLC26A1, SLC26A11, SLC26A4, SLC26A8, SLC27A1, SLC27A2, SLC27A4, SLC27A5, SLC28A1, SLC29A2, SLC29A3, SLC29A4, SLC2A1, SLC2A10, SLC2A12, SLC2A13, SLC2A2, SLC2A3, SLC2A4, SLC2A6, SLC2A9, SLC30A1, SLC33A1, SLC34A1, SLC34A2, SLC34A3, SLC35C1, SLC35D2, SLC37A1, SLC37A4, SLC38A4, SLC38A5, SLC3A1, SLC3A2, SLC40A1, SLC41A1, SLC41A2, SLC43A2, SLC46A1, SLC47A1, SLC4A3, SLC4A5, SLC4A7, SLC51A, SLC52A3, SLC5A2, SLC5A6, SLC67A1, SLC6A1, SLC6A11, SLC6A13, SLC6A2, SLC6A20, SLC6A4, SLC6A6, SLC6A8, SLC6A9, SLC7A1, SLC7A10, SLC7A11, SLC7A5, SLC7A6, SLC7A7, SLC7A9, SLC8B1, SLC9A1, SLC9A3, SLC9A5, SLC9A7, SLCO1A2, SLCO1B3, SLCO2A1, SLCO3A1, SLCO4A1, SMARCD3, SMPD1, SMPD2, SOD2, SOD3, SORD, SPHK1, SQLE, SRD5A2, SRD5A3, SREBF1, SRPK3, SSH3, ST3GAL1, ST3GAL4, ST3GAL5, ST3GAL6, ST6GAL1, ST6GALNAC1, ST6GALNAC3, ST6GALNAC4, ST8SIA1, STK26, STK32B, STK32C, STK33, STK36, STK38, STK38L, STRA6, STS, STT3A, STUB1, STYXL1, SUCLG1, SUCLG2, SULT1A1, SULT1C2, SULT1E1, SULT2A1, SULT4A1, SYK, SYNJ1, SYNJ2, TARS2, TAT, TBCB, TBK1, TCIRG1, TDO2, TEK, TGFBR1, TGM1, TGM2, TGM3, TIAM2, TICRR, TIE1, TIPARP, TK2, TM7SF2, TNFRSF21, TNK1, TNS2, TPK1, TPMT, TPST1, TRDMT1, TREH, TRHDE, TRIM32, TRIM33, TRIM5, TRIO, TSSK4, TST, TTN, TUSC3, TUT4, TXK, TXNRD1, TYMP, TYRO3, UAP1, UAP1L1, UBA2, UBA7, UBE2C, UBE2D1, UBE2D4, UBE2E2, UBE2L6, UBE2N, UBE2QL1, UBE2S, UBLCP1, UCKL1, UGGT2, UGP2, UGT1A3, UGT1A4, UGT1A5, UGT1A6, UGT1A7, UGT1A9, UGT2B10, UGT2B11, UGT2B15, UGT2B7, UGT3A1, UGT3A2, UHMK1, UHRF1, ULK4, UPB1, UPP1, UPP2, UQCRC1, UROC1, UROS, USP10, USP11, USP12, USP16, USP18, USP2, USP3, USP35, USP36, USP38, USP4, USP42, USP43, USP47, USP6, USP9X, USP9Y, UST, VNN1, VNN2, VRK2, VRK3, WEE1, WNK2, WNK3, WNK4, XDH, XYLT1, ZAP70
